Paper: PMC5771139
Source: Rummagene, which extracts columns of genes from supplementary tables. Genes are given as human symbols even where the study used another organism, and not in the table's order.

Column: 13024_2017_234_MOESM10_ESM.xlsx-Upstream_regulators-Upstream_Regulators
Caption: IPA to identify upstream regulators as well as downstream functions of DEPsAPT (Additional file **10**)  IPA analysis results in ADLPAPT mice. (XLSX 53 kb)
Genes (24): CEBPA, ARNT, PPARA, TP53, GFI1, TCF7L2, STAT1, MED13, JUN, TRIM24, IRF7, IRF5, GATA1, SREBF1, PML, PPARD, HOXA3, HTT, AHR, PPARGC1B, KLF15, STAT6, NFE2L2, PPARG
